Paper: PMC11295612
Source: Rummagene, which extracts columns of genes from supplementary tables. Genes are given as human symbols even where the study used another organism, and not in the table's order.

Column: 12864_2024_Article_10671.nxml-Table_2-Gene_name
Genes (9): SNRPN GSK3B ELMO2 TYR SOBP PDSS2 LMBR1 KITLG CTBP1

Column: 12864_2024_10671_MOESM1_ESM.xlsx-Table_S5_Selected_Genes-Unnamed_5
Genes (28): NALF1 ELMO2 NOM1 SNRPN NELFCD ERICH1 TMTC3 RNF32 WDR25 MNX1 PRELID3B NWD2 TYR TUBB1 CTSZ LMBR1 KITLG KDELR2 CTBP1 SOBP PDSS2 GNAS NOX4 PGCKA1 GSK3B IL1RAPL2 PRMT3 DDX27
